Paper: PMC8311740
Gene lists read by software from the paper's tables and supplementary files (Rummagene). Names were converted to human gene symbols, whatever the organism studied; row order is not kept.

Column: Table_2.docx-0-Has_degron
Caption: or decreased expression after SPOP knockdown. There were 15 proteins on the list ( **Supplementary Table 2**)  Click here for additional data file
Genes (5): HSPA8, PAWR, TSR3, PRKDC, CPT1A

Column: Table_2.docx-0-more_details
Caption: or decreased expression after SPOP knockdown. There were 15 proteins on the list ( **Supplementary Table 2**)  Click here for additional data file
Genes (5): HSPB1, HSPA8, PSMC1, STK26, NUP160

Column: Table_2.docx-0-more_details_1
Caption: or decreased expression after SPOP knockdown. There were 15 proteins on the list ( **Supplementary Table 2**)  Click here for additional data file
Genes (5): ITCH, CCT8, PSMA6, PRKDC, HSPA1B
